Paper: PMC7322690
Gene lists read by software from the paper's tables and supplementary files (Rummagene). Names were converted to human gene symbols, whatever the organism studied; row order is not kept.

Column: main.nxml--Gene_symbol
Caption: Tables 1, 2, and **3**  Coding sequence differential expression of bFGF-treated SHEDs (more than 1.5 Log2 fold change)CHAC1WFDC1ACTA2TRIB3SOSTADM2RAMP1ACTG2ITGA11LBHLMOD1CNN1CTGFNUPR1KRTAP1-5ASNSPSAT1AMIGO2
Genes (18): LBH, ADM2, ASNS, ITGA11, WFDC1, RAMP1, SOST, LMOD1, CCN2, KRTAP1-5, PSAT1, ACTA2, CHAC1, CNN1, NUPR1, ACTG2, TRIB3, AMIGO2

Column: mmc2.xlsx-Sheet1-Unnamed_2
Caption: Suppl Table 2
Genes (89): NDC80, FLG, KIF14, SYNPO2, ITGA11, TNFRSF11B, JDP2, LBH, XBP1, AMIGO2, DUSP1, SLC7A5, ASS1, ATP10A, TOP2A, SOST, ACTG2, CLDN1, KRTAP1-5, DLGAP5, PSAT1, CNN1, RCAN1, KIF20A, CKAP2, CCN2, CAVIN2, COL11A1, PCK2, EIF4EBP1, KNL1, KRT7, AKAP6, ASNS, SESN2, SLC7A11, MKI67, TMEM100, TM4SF20, MYL9, IRAG1, SGO2, SULT1B1, COL8A2, NEK2, ACTA2, FBN2, CHAC1, FSTL3, INHBE, SERPINH1, HMMR, ASPM, ALDH1L2, C1orf198, ELN, SLC3A2, COL5A1, RAMP1, COL15A1, ATF4, KCND3, ADM2, CNTRL, WFDC1, CENPE, KCTD12, TPM1, CCN1, TRIB3, KIF11, SMC2, KIF18A, TTK, HERPUD1, SFRP1, FADS3, NEURL1B, GPT2, SDC4, LMOD1, TMT1A, STC2, CENPF, BUB1, NUF2, SEL1L3, SELENOM, ALDH1A2

Column: mmc4.xlsx-Sheet1-Unnamed_2
Caption: Suppl Table 4
Genes (46): CCN2, SOST, PSAT1, SGO2, TRIB3, SELENOM, BUB1, TTK, KRTAP1-5, TFPI2, CHAC1, CENPE, CCN1, SERPINH1, ITGA11, SLC7A11, NPTX1, ASS1, ASNS, KIF14, SFRP1, LBH, NDC80, COL5A1, ADM2, FBN2, WFDC1, ASPM, COL8A2, ATF4, KIF18A, DUSP1, NUPR1, RAMP1, TMT1A, CENPF, LMOD1, KIF20B, ADAMTS2, ACTA2, CNN1, ACTG2, KIF11, SESN2, TOP2A, AMIGO2

Column: mmc3.xlsx-Sheet1-Unnamed_2
Caption: Suppl Table 3
Genes (50): SERPINH1, CENPE, XBP1, SOST, ACTA2, SLC7A11, CHAC1, COL8A2, COL5A1, ASS1, NUPR1, RAMP1, CNN1, KRTAP1-5, NDC80, ELN, STC2, ACTG2, PYCR1, PSAT1, ITGA11, DLGAP5, TMT1A, CCN2, COL15A1, ATF4, MYL9, LMOD1, SESN2, DUSP1, SELENOM, SGO2, TTK, TFPI2, TRIB3, CCN1, C2orf92, ADM2, KIF11, LBH, ASNS, TOP2A, BUB1B, NPTX1, ASPM, CENPF, KIF18A, HERPUD1, KIF14, SFRP1

Column: mmc1.docx-0-Gene
Caption: Suppl Table 1
Genes (6): RUNX2, PPARG, MKI67, NFASC, DSPP, LPL
